Paper: PMC9446731
Source: Rummagene, which extracts columns of genes from supplementary tables. Genes are given as human symbols even where the study used another organism, and not in the table's order.

Column: 13028_2022_641_MOESM2_ESM.xlsx-Sheet1-Unnamed_6
Caption: NovaSeq6000 system (Illumina, San Diego, CA, USA). The sequenced reads were mapped to the ARS-UCD1.**2**  Additional file 2. List of 21 remaining protein-changing variants with a predicted moderate or high impact only present in the affected calf after the comparison to the global control cohort of 5116 genomes of other breeds
Genes (18): DDHD1, CATSPER4, GDF2, ABLIM1, ZNF655, ZFYVE26, TJP1, NID2, KCNK12, IRS1, ZCWPW1, PRKCA, TPR, GPR107, UTP15, DTX3L, CDC42EP3, MYH7B
